Paper: PMC10863695
Gene lists read by software from the paper's tables and supplementary files (Rummagene). Names were converted to human gene symbols, whatever the organism studied; row order is not kept.

Column: RJME-64-4-595.nxml-Table_1-Antibody
Genes (5): ANO1, CD34, ENO2, KIT, SMN1
